Paper: PMC9357191 (part 28 of 28)
Source: Rummagene, which extracts columns of genes from supplementary tables. Genes are given as human symbols even where the study used another organism, and not in the table's order.

Column: cir-22-0040_supplementary_tables_s1-s7_suppst1-7.xlsx-Supplementary_Table_S3-Unnamed_197
Caption: Click here for additional data file
Genes (454): NDUFAF4, PHACTR4, CAPZB, PTPRE, VASP, ECI2, PLPP5, LDHA, MBOAT7, LEMD2, NPC2, PRPF40B, MCM5, DDX50, LRTM1, CTC1, CSRNP1, CISH, CTNNAL1, WEE1, ADGRA2, ZBTB14, ZNF217, FUT8, IFT57, LYRM1, TYMS, GHR, MCEE, TF, FMNL1, MC3R, SERPINB6, STEAP1B, SFT2D3, TXNL4B, CLK1, PPIC, NCOR2, ADAP1, SLC49A4, PARK7, HDHD2, EVL, CSRP2, TLR7, MTA3, TMEM127, PGM1, EFEMP1, APMAP, CCNL2, CDKL5, SAR1B, C21orf91, CPSF4, HNRNPLL, POU2AF1, SPC25, TXN, ERCC3, ZNF780B, POLR3A, DEXI, HOXC8, HAUS1, PUF60, GKAP1, ZFAND5, SDHD, FYB1, COQ8A, EED, NETO2, VPS54, NAPEPLD, NR2C2, AEN, CPT2, GTF2IRD1, MS4A8, GPBP1, EHHADH, KHDRBS3, SLC25A17, RILPL2, WDR26, DRC4, IRAK3, SUPT7L, RAB24, UBXN2B, NLRP3, PPIH, RPL35A, RAB11B, HLA-DRB1, ZNF512, PGCKA1, TXNRD3, IL13, USF2, ATXN7L3, AQP2, ESRRA, ACADM, EEF1AKMT2, PAFAH1B3, MX1, PPP4R3B, LRRIQ4, RIMKLA, ZMAT4, ATP10D, PEX11A, LYPLA2, GOLT1B, SLC30A8, CIC, ELOVL3, GZMB, GAS2L3, PSMG3, ZNF503, KIAA0930, MICALL1, DECR1, ZNF575, ABHD15, CEBPB, KDM6A, PTPRM, SLC41A1, SMOX, POU3F4, NCAPD3, IL6ST, TNFRSF18, NACC2, ARFGEF2, SHQ1, TUBA1A, SMIM14, DACH1, SF3B1, LAG3, TUBGCP4, DUSP19, CCL2, TCF25, NAA60, PLXNB2, TBC1D10A, SDHAF1, KCTD6, CMYA5, IL18R1, FOXC1, C19orf12, DPP4, XIAP, IFI27L2, CLEC3B, EPCAM, VARS1, PRAG1, TK1, NCOR1, GSN, ECE2, PRDX4, TNFRSF21, NR1D2, ADPGK, LRRTM1, HMGB3, CLCN3, TSC1, TAF1C, SLC2A3, TANC1, RNF25, SEMA3D, FCGRT, TTC14, ELP1, DPM2, CBX4, CNN2, FBXW4, SRCAP, COQ10A, HNMT, ANXA2, ARRB1, TMEM165, RPL10A, IRF4, FXYD6, PPP2R5A, MAN2A1, CUL9, LGALS3, TM2D1, ZNF623, SLX9, GALR1, NFE2L1, TP53I13, RBPJ, KLRK1, ECHS1, BATF3, TUB, ATP11C, TECPR1, NXT1, MRPL3, DNMBP, KAT5, CRYZ, LAMP2, KITLG, SMC4, PGK1, RAB29, COQ9, RRM1, TMEM18, CYP4F3, ITGA2B, TARS2, N4BP1, PIK3R5, ACOX1, PROM1, CTSE, MAP4K4, ICAM5, SVIL, XBP1, SHISA3, IFT25, POLQ, DIAPH2, SACK1H, SRSF6, SPART, NCOA1, IDH3G, ANLN, NVL, UBXN8, MFNG, RPE65, XPNPEP1, IMP3, KLF7, IGFBP3, TNS1, LRRC56, PLEKHG5, IKBKG, STK38, ARHGDIB, PIWIL1, PGAM5, RAD23A, EGR4, GCAT, CYRIA, ZNF414, ENG, SEC31B, JPH4, IGFBP6, HES2, NKX3-1, ITGB5, FAM20B, PACS1, HOXC11, GGTLC1, RPGR, RCC1, IL4, SAE1, SFT2D1, GDF5, IFT80, IL27RA, MYBPH, BBX, IRF8, GALNT10, ELAC2, ADIPOR2, METTL21A, SLC16A13, TBC1D16, IDO2, NECAP1, TREML2, CYP51A1, HM13, NUCLEOLIN, SMAGP, MRPS26, FKBP4, IL3RA, EIF5, CLIC4, DNAJC11, PSMB3, MZF1, CELF1, UNC93B1, ENO3, COLQ, RBP4, MIPEP, ATF4, KLF13, OAS1, SIRAL2, PDE6G, RAD17, VPS41, ENTPD7, GOLGA4, GTF2I, ZMAT1, ABCA2, CRYZL1, CEP104, IRAK1BP1, GPI, EREG, BMP2, AGRN, TMC6, PPFIBP1, MLXIP, HLA-A, HSP90AB1, RARA, TRAF3, GPBP1L1, PDCD1, MSN, POLG2, CAPN2, CAMK2G, HSDL2, AP3S2, AFM, BMI1, STAU2, STAG1, IFIT2, RPSA, ACAD10, CD36, LYPLA1, PRR16, TMEM38B, NDP, CHADL, HNF1B, ADCY2, PATJ, VPREB3, GZMK, NARS1, EML2, TRIM41, SCEL, NECAB3, AHR, CAVIN1, TTF1, NDUFV3, NDUFB5, SPIB, FNTB, SLC25A27, SLC7A6OS, GGACT, PLCG1, CARD10, PCDHGA3, C17orf67, MPV17L2, AGT, CCHCR1, TGM2, USP26, MED28, ITK, EML3, ZNF512B, PPP1R14C, TMEM17, MSH3, KCTD10, TRAF1, TDRD3, FAM47C, NDFIP2, UVRAG, SPRED2, POLR1C, KLK9, PAX1, TBX20, ETNK1, INTS3, TM6SF1, NCF2, GNA13, BARHL1, NAAA, LZTFL1, HMGCL, ZAN, SGO1, NOD1, TALDO1, BCL2, AUP1, KIAA1217, CST6, SGO2, SRGN, C4orf36, TRIM39, MECP2, CDX2, FGA, MYO15B, KPNA2, NCAPH, CIAO2A, ATP6V0D2, TTLL1, GRPEL2, MPP3, HMGN5, TM4SF4, YAE1, DENND10, TGFBRAP1, RBP7, ATP5MG

Column: cir-22-0040_supplementary_tables_s1-s7_suppst1-7.xlsx-Supplementary_Table_S3-Unnamed_198
Caption: Click here for additional data file
Genes (438): ST6GAL1, MACROH2A1, RASGRP1, SLFN12L, TGFB1, STX12, STYK1, FPGS, DRG1, PMM1, HECTD2, C3orf52, PICALM, GPR63, GPR19, PLIN2, ZGPAT, HK3, UNG, SPRY2, DTD1, MRPS22, IDNK, UBAP2L, FAM43B, PLCG2, H2AB2, ASB2, STK32B, CMC2, NLK, NOCT, SIDT1, BATF, CHMP4B, WNT11, PROCR, MTLN, PEX19, GTPBP2, IKBIP, SOX18, ITGB1BP1, MXI1, DLG3, JAKMIP2, SQLE, CXXC5, SERINC3, ZMYND11, RRP1B, KCTD10, FRMD4B, SLC5A1, DEXI, CCDC80, H1-2, SYBU, ENKD1, DUSP22, PTPRS, PKP2, BIRC5, EML3, RTN4, GPR68, ZFAND4, SMAD6, SCGB2A1, MLH1, UBLCP1, SPRYD4, CPT2, ZNF565, EGR2, BCL11B, NCALD, CHORDC1, PTPN5, KLRK1, ATP11C, CFAP43, TDRP, FAM114A1, RPS19BP1, ABHD14A, ADAMTS3, RHO, CSAD, MCEE, ARL13B, UBAC1, LRP10, INPP5A, KCNH2, TGIF1, RAB5IF, ITGA5, DOCK2, DUSP1, TAX1BP1, CRAMP1, TNFRSF1B, DHX32, GJA3, GEN1, UBE2J1, ING2, SCD, DNAJA1, SCAF8, P4HTM, CXXC1, COX5A, ZNF35, CEMIP2, NUSAP1, ACVR2B, DPYSL3, C14orf119, PFKFB2, MS4A3, IGF2BP3, FAM131B, GPR55, SERTAD1, SERPINB8, PLXNB2, KLK5, PCMTD2, MEF2D, CCR2, CCNA2, TUBB6, PISD, IL1B, MOAP1, PRADC1, IFNAR1, RNF2, ZNF48, NDUFS7, CFLAR, SLC46A3, MFGE8, RSPRY1, SLC25A39, RABGGTB, IL7R, MX2, SLC7A5, PLXNA2, CDK4, PDCD5, PARL, CHFR, EBAG9, SLC3A2, PPIC, MNS1, CSTF1, HAUS1, SPC25, PPP1R37, SLC38A7, CTSK, MDH1, ZNF326, CCR7, HDAC10, PKP1, ARL14, PSMC2, HEXA, WNT16, MXD4, SHE, ALOX5AP, LEPROT, KLHL21, ZNF213, TMEM50B, ENDOU, KRTAP2-4, ENDOV, THOP1, TOM1L1, DEK, SET, ACTR3, ORC1, CEP41, IGBP1, CHCHD10, APOBEC1, DTL, SHMT1, ADCK1, CDK2AP1, IL18, ENPP3, POR, IFT80, IL10, APOBR, PDE1C, RPA4, DPP7, TMEM200A, APEX1, KRT1, DIAPH3, NDUFAF4, TNFRSF10C, DNAJA4, COA6, SPINT1, ARHGAP26, GRB10, BCL2, ANO8, TMEM51, PPM1F, MRPL22, NIPSNAP2, HAPLN1, CD19, TMED10, COA7, PARS2, C17orf100, CCDC141, SMPDL3B, CD47, RAP1A, PPIA, ZBTB24, APP, OARD1, IDH3A, RCN1, EHD3, IFT52, IL33R, BMAL2, HDAC3, ZNF418, STK3, TRAP1, COLGALT2, SV2C, RETREG3, SQOR, MAPRE1, PALLD, FNDC3A, METTL27, SPG11, NSG2, IL6ST, PKHD1L1, SLC38A10, S100PBP, GPR25, HLA-DQA1, ADK, CDYL, GLCCI1, RAC2, ITM2C, SSRP1, PLA2G6, CRTC1, IER5, GLI1, PHTF2, SERPINI1, ADAM9, FAM168A, MCTS1, NDUFAF2, SETDB1, F2RL1, HNRNPK, APMAP, BEX2, TAPBP, DNAJC11, MYL11, RIT2, EFHD1, ING4, RPS6KA2, RRAD, NAMPT, RNF111, SLC50A1, SH3BP2, TARS1, MMD, PAWR, LTB4R, THRAP3, UROS, GAS7, GIMAP7, RFX3, LRRC47, THAP2, ATG4D, PRDX1, GNB1L, XPNPEP1, DDX6, B9D1, ICAM2, GGACT, DDX23, MYO6, CCNF, MRPS23, EPS15, CPNE3, STX6, SDHC, RAPGEF4, NUCB2, HEPACAM, TTC38, SLC16A2, ACAT1, RESF1, PDK3, B4GALT6, SGK1, STOM, AARS1, ACVR2A, NR1H2, DAP3, GUCY1A1, RANGRF, SPACA6, TRIL, CDC42BPB, MIS18A, URM1, P2RY14, SLC2A6, NUTF2, CABP4, KIF3C, NOXO1, MMP20, INPP5K, HMGB2, RCCD1, VAC14, CDKN1A, PBX1, OSTC, CAMKK1, PLCXD1, DPYSL2, TFAP2E, KCNN4, GNA11, GUCD1, FKBP4, ERCC5, MTUS1, IDH2, PPT1, PPP1R14B, SLC28A2, MUS81, AATF, RALGPS2, ERF, PRKAR2B, MGRN1, FAT1, RBFOX1, DLGAP5, ANXA11, HNRNPDL, CHRAC1, DOCK1, OAZ2, INTS6, SEC13, RAB3D, COPRS, NXF1, RREB1, WNT5B, PARN, SGF29, SLC35E2B, DHRS7, IRF8, SRF, BLTP2, SCAPER, MAGOHB, TEPSIN, UBR5, TRAM1, CASP1, TOMM34, CXCL2, HDAC2, BTG1, STX1A, MAL, PLBD1, NAT1, RAD51AP1, THYN1, CORO1B, GRPEL2, BSPRY, UQCRB, ETV3, CORO1A, TAF1A, ARL6IP5, OSER1, ELOF1, RPS5, SFN, ZNF672, FSHB, PIK3IP1, ZDHHC17, MPP7, CMKLR1, NHERF2

Column: cir-22-0040_supplementary_tables_s1-s7_suppst1-7.xlsx-Supplementary_Table_S3-Unnamed_199
Caption: Click here for additional data file
Genes (433): ESD, ITGAE, SASS6, HDAC7, AQP9, PHLDA1, TSPAN5, CDC16, C2orf76, IQGAP3, RAD51C, BZW2, MIA2, ISCU, COA3, IQGAP2, FABP3, ATF4, EIF2S2, HSD3B7, SLC61A1, GKAP1, RTP4, ADCY7, NME3, IFITM3, ECI2, TRPM7, GPN2, ARID2, FOSB, SPRY2, OAT, SKIC8, CD72, NSD3, NDUFA5, SNTA1, SCT, FABP5, AR, MMP3, DAPL1, SPTSSA, KCNH2, CXCL13, IL6, LTBR, SLFN12L, CRMP1, EFNA4, HERC5, HERPUD2, WDR91, ARPC2, RWDD2A, FOXO1, THOC5, OSMR, BMP1, ERH, PYROXD1, PRUNE1, SEBOX, INCENP, UAP1, KRABD4, IPO5, PDE1A, GALE, TK2, HEATR1, CDCA3, OLFML3, SLC6A3, MRTFB, KLF4, BANK1, RNASEH2A, HSD17B10, KLRC1, TUBA1A, SFT2D2, ETNK1, SURF2, NXPH3, PLXDC1, SFXN3, H3-5, AKAP4, XIAP, MDN1, KTI12, H1-0, PON3, USP11, DPH6, TRARG1, GABARAPL2, MLEC, GRK6, ZNF354A, IFI44L, ZMYND8, ETFB, ZNF260, FADS1, NOB1, BRK1, SLC22A2, SPSB1, BNC1, INIP, OAZ2, MBOAT7, ACCS, RPRD1B, SPAG7, PRDX1, DARS1, CMTM7, GPR108, FH, RPP30, FGF19, SYF2, PHPT1, PRKCA, SAT1, CNIH1, AKNA, ANO10, GRK2, HROB, MELK, IKBKE, ZFAND3, ZZZ3, ANXA3, TOR1AIP1, NAPSA, UBR7, LRRC23, HYLS1, C1QBP, SNX16, SAXO2, AGPAT4, SLMAP, ZNF763, ANGEL1, GUF1, CEACAM20, FXYD5, BACH1, CYP4A11, ATP8A1, EIF2B4, AKR1B1, EVA1C, KDM3A, CXCL14, MPPE1, RPS3, CCDC3, PNMA8A, MEGF6, UBAP2, MDM4, ATRNL1, RNF182, TREML2, NMNAT3, INSIG2, ZCRB1, RARG, PSMB6, PPP2R2A, HAUS1, LAPTM5, RNF38, TK1, HMGCR, ARHGEF3, MLYCD, PGF, SPSB2, ACO1, THAP12, CDR2L, TOB1, TNFSF8, EIF4G1, GLO1, PAK1, PTRH1, KIF9, ITGBL1, FRMD6, PRKCSH, RUNX3, WDR13, EHD2, IFT140, CCNA2, KLF7, CCND3, GPR18, OSBPL3, CCL17, MYD88, TBCEL, JUP, ACY1, HLA-DRB1, ZNF614, COX6A1, CHCHD5, HAX1, FBXL7, IRF7, MAGOHB, MED22, UMPS, SMCHD1, MID1IP1, ALG2, C14orf180, ULK2, C1QTNF7, ANKRD17, ADORA1, SERPINB9, WRAP73, DENND5A, MBOAT1, ATP6V0D1, UBR1, SEMA7A, SGCB, PTTG1, EBF2, PDIA6, TIPE1, DNPH1, CD47, BUB3, CNBP, DECR1, ZHX3, CGRRF1, RASGRP4, KY, ADCY6, AKAP12, CDC25B, TTC9, RRM1, DSCC1, XTBD1, HMCES, YPEL3, PSMB8, LRR1, HPF1, GNL3L, IDH2, POGLUT2, DGLUCY, DRC2, DLX5, OLR1, C12orf42, S1PR1, NUTF2, SSR4, APLNR, HNRNPA0, EOLA1, LDHB, MBD5, IL12RB1, FARSB, SLC35B3, COQ4, CNST, ZNF512B, ZNF292, ALKBH5, TNFRSF11A, TSPAN8, ARHGAP25, TERF2, ZNF526, PIK3C3, ERRFI1, SNRNP40, MAPKBP1, CYP20A1, AQP1, NOL3, TGIF2, TRAF5, RGS10, PLK2, ITGB7, RPA1, EHD4, DNAJB14, TMED4, SLC11A2, SERHL2, MOS, FTH1, PRKAB1, NDE1, FFAR4, CCND2, LEMD3, MICAL1, MRPS18B, BRD4, RICTOR, ACOT8, STK26, MST1R, MXD1, EIF2S3, PDK3, ACVR1B, ZC3HAV1, TRMT61A, TMEM177, VPS33A, GMPPA, HNRNPUL1, GATA6, SNAPC3, PABIR1, IL15RA, HADH, ENTPD6, SP110, GUCY1A1, CEP15, UBE2I, OPTN, TMEM123, ZYG11B, GSTZ1, GTF2B, ERCC1, APOC1, USP45, DNAJB13, DUT, CSRP1, GPRASP3, BHLHA15, HEATR6, AHNAK2, ASNS, SFN, ZFP28, ADRA1B, DDC, CENPN, METRNL, DPEP3, ZMYND11, SUSD1, AP2S1, POLH, CES5A, GNAS, SESN3, BHMT, C8orf48, PIM3, LLGL1, STARD7, NARS2, LMAN2, HMGB2, NCOA5, ICA1, BUD13, LAPTM4B, RNFT1, SERPINF2, TUBB6, CTSC, SUSD4, C1orf105, GPD2, BAIAP3, RASAL2, APOM, DNAJA3, OSGIN1, POU2F1, LTBP2, ELOF1, MARCKSL1, ELF4, TBC1D19, PLEK, CACNA2D2, PAG1, CDK16, RXYLT1, EIF1B, FUT4, RPF2, UBQLN1, FKBP1A, SLC75A1, SOX13, CCDC6, PCGF5, DNAJC10, EFEMP2, BUB1, WARS1, MAN1A2, LPCAT2, HACD1, UBE2D1, DYNLT3, NDUFA7, RNF157, GTF3C6, PANK1

Column: cir-22-0040_supplementary_tables_s1-s7_suppst1-7.xlsx-Supplementary_Table_S3-Unnamed_200
Caption: Click here for additional data file
Genes (440): UBASH3B, SPINT2, CASS4, MZT1, SBF2, RINL, PDPK1, FLT1, RFC5, DHRS3, LDHA, NMUR1, RPL41, XKR6, TLN2, UBQLN2, CNKSR2, ACP5, TYMP, ITGA6, FKBP4, TK1, MTUS1, FTMT, PHYHIP, ITPR2, POP1, CKB, COL4A5, RPS19BP1, APOBEC3A, RBM28, ZFP36L1, NRSN2, SIL1, ATP5ME, TUBB6, POU2AF1, LRPAP1, PSMA5, GTF3C6, RHOQ, TCF7L1, MLX, ANKRD33B, SEC13, NPPA, AGO4, SNRK, CASQ2, DCAF11, TOP2A, HCN3, GJB4, KCNQ1, NSMCE2, CCL4, GRINA, EEPD1, MKRN1, TRIM26, THRB, SRSF1, TMF1, RNF11, VWF, FAM162A, SH3GL3, KLHL25, TMEM127, PTPN18, CALML5, CLCF1, SH3PXD2B, CLK1, CORO7, ADCK2, EPS15, AASDH, GLIPR1, PSTPIP2, FASTKD2, SOCS7, SAMD8, CIMIP5, CDC26, DUSP10, SLC6A8, RTN3, CSTPP1, SLC25A1, TBPL1, MRPS24, NIP7, RFC2, KRTAP19-5, DENND5A, RPL19, ESRP2, ERO1B, FMO3, BTD, WIF1, GRHPR, GPRC5D, SATB1, JUP, MS4A6A, SMAGP, ARPC5, HTRA2, EIF2D, ANGPTL3, POLR2H, KIF9, RNF138, NBAS, ARHGEF9, IKZF1, TP53INP1, DAZAP2, ARHGAP5, ARHGEF15, MTF2, NMT2, NXF1, TNFSF9, ACP2, IL5, MAP4K4, LRFN3, TBL2, HSP90B1, EID2, ENTPD2, ARHGAP19, RGS11, DNTT, ADAM8, TMEM89, RGS10, MRPL12, PARP9, ZC3H12D, TIAM1, SIPA1L2, CFP, CDC6, ELOA, HHEX, HTATIP2, JUND, ITFG1, DUS1L, LSM4, STRAP, FBXO2, PPP2R2C, IFNG, PBX2, CLVS2, SLC35F1, PGAP6, XBP1, MED7, TMEM131L, GNG12, RFC1, GDPD3, HOPX, PHTF2, GTSE1, ACTG2, NIFK, VIL1, RPS14, CFAP298, USP16, PSMD1, SLC30A1, UBAP2, SLC25A30, ATF4, NAIP, ELN, FNTA, SCUBE3, PLEKHM3, LUM, CCDC25, RBM43, TEX261, PKMYT1, ITPA, GUSB, SUCNR1, RINT1, GALNT10, GOSR2, RANBP9, CD9, CIBAR1, TEK, AP1B1, TNNI3, ZNF318, UHMK1, MTREX, S100A11, MGST2, INPP4A, LAMP2, SH2D1A, BCL11A, CCDC117, CCT2, DAB2IP, GLCE, IRF4, KIAA0513, LIN7C, TXNDC12, ING2, POLR3A, TCEAL9, TJP2, NRIP2, SLC22A1, PLEKHM2, PCDH17, RALA, CKAP4, UBLCP1, MAPRE1, LYN, SERTAD2, AIMP2, RELT, SYTL1, LTN1, FAM13B, EGR1, PRNP, ARHGEF25, ABCA3, LSM6, MARCKS, CTXN1, APP, FANCM, APLP2, ATP11C, CHM, SH3YL1, PPA1, GOLGA5, TTK, TMEM184B, ABCC8, DCXR, TBC1D2B, TRAPPC3, HEATR1, RAB5IF, MAML3, IL1R1, UNC93B1, SLC5A9, DYNLT3, SAMD9, ALDH1B1, GBX1, PLEKHG3, SUSD6, ZFP36L2, F8A1, RASSF4, EIF2S2, CCL5, RERE, APMAP, SORL1, STMN1, RNF123, SHC1, CDK4, UAP1, TUSC2, TMEM165, SULF2, TCF19, TOMM34, TCP11L2, CS, FUOM, IL27RA, B3GNT8, CASP8, VPS9D1, TFRC, TBC1D10A, GBP4, EZH2, CAPNS1, PPRC1, KNSTRN, EIF2AK3, LCP2, POLR1C, SLC39A1, ZNHIT6, BTG2, TMOD3, BMP8B, MRPS16, RALBP1, PEAK1, ARL14EP, EAF2, TRNAU1AP, SLC17A7, MINDY3, CTPS1, CCNE1, PHF7, PDCD5, RUVBL1, OPTN, CISH, PTGR1, BMP2K, IFRD2, CD68, LGALS3BP, AKR1C3, PLPP3, NR2C1, BTN3A1, CD46, CXXC1, DDX51, FSTL5, BMPR2, BTBD3, RAD51, ELOC, PCSK5, IFIT3, MTCL1, EPHA7, PTPRJ, OSBPL8, CFAP20DC, KIF11, LFNG, CH25H, RPL4, MRPL10, PRKX, PRMT3, EPHB2, SLC6A19, BAX, EXOSC8, SSH1, SLC37A1, BBS9, AMPD3, FKBP2, PDLIM5, UBE2H, RWDD1, UBALD1, SKIC2, HINT2, ABI3, STX5, IDH3G, LRP3, MTARC2, NAA16, CD74, TRDMT1, ARMC10, NME4, PPARGC1B, SIAE, ARHGAP30, SMN1, ADPRS, TMEM131, SAMD9L, LDLRAP1, IKZF2, TMEM31, HFE, CDKN2C, PHKG2, TAF15, LRRC1, ANKRD42, YIPF1, FGF9, AP1M1, COX4I1, KRT33A, ASPHD1, SLC7A6, ZFR2, PLEK, HELLS, CDK17, EIF4G3, FGD5, KCTD9, PIGM, PPP6R3, VPS41, SWAP70, PEBP1, USP4, PEX26, SNRNP25, ROM1, FAM117A, N4BP3, MKNK1, HSD17B12, SLC16A6, HSPA6, SETDB2, PAG1, GEMIN8, SERF1A, NOP16, CCDC88A, PPM1J, VDR, CTLA4, SLC13A3

Column: cir-22-0040_supplementary_tables_s1-s7_suppst1-7.xlsx-Supplementary_Table_S3-Unnamed_201
Caption: Click here for additional data file
Genes (421): CDK5R2, P2RY2, MYDGF, MCTP1, RBM33, POLR1D, TOM1, IL5, P2RX4, B3GALNT2, HEXIM2, NME4, NR1H3, PAK1IP1, WDR46, GIMAP4, IRAK3, NFE2L2, TMEM14C, SLC26A2, DEGS2, MCM5, DNAJA3, ATOSB, CYBC1, TNPO1, SFI1, CCN4, MS4A6A, SEMA4A, RSRC1, SNX24, PSME2, PLCL1, DNAJB2, PANK4, CA2, ARMCX2, SLC25A23, TMEM230, SMCO4, TM6SF1, RAB42, CCND3, POMP, MTREX, NAT2, TMEM184B, PRDM15, GREB1, NEDD1, CNOT2, PTGR3, HELZ, OTULINL, PDGFB, CD83, HARS1, RACGAP1, RAB27A, HLA-DQA1, ALDH3A2, MRPS2, ZYG11B, CCR9, PELI1, ATN1, ATP5F1D, PPP1R1A, PAFAH1B2, UQCC6, LCMT1, FIRRM, TMEM100, ZBTB21, MLXIP, SOAT2, TSPY1, NDFIP2, ISCA2, EPS15, SAYSD1, PHF23, ZMIZ2, ZFP82, CD160, LRRC59, ASCL2, ETS2, ST8SIA6, FLNB, BLOC1S1, GATA1, PRKD2, MYCBP2, LRP12, PNMA1, RC3H1, RPL31, CASP7, HCK, STIM2, CTSD, KLHDC1, RBKS, B3GLCT, GPR34, CMTM7, FAM221A, ARPC1A, RAPGEF1, FRMD5, PKD2, UFSP1, CEBPG, ARFGAP3, NUDT19, CD302, TUBB6, CDK2AP1, CSRP1, RAP1GAP, KIAA0930, CDIP1, RNF135, RBFA, UCK2, RILPL2, TMCC1, SV2B, CCDC6, PRKAR2B, LIN37, ITGAE, RAI2, DZANK1, TNPO3, SPAG5, CALU, MLPH, ADH1C, CSF1R, ST3GAL5, ANXA2, HIKESHI, CLNS1A, RHOA, YWHAZ, PHLPP1, GML, RPLP0, UBE3D, STAT1, NFKBIZ, RGS14, TPBG, NFIL3, RALB, CHRNA3, CNP, TCP1, ACACA, LGALS1, ATRAID, BCL2A1, PDIA5, DPH5, RETREG1, JRKL, CAPRIN1, PRMT2, SMC4, ITGB7, SLC7A8, PTOV1, GSK3B, DPP3, ABLIM1, ESRRA, EYA4, RNF185, EIF2B1, ALAD, UTP15, MINDY1, ARPC1B, OAS1, CORO1A, RNF44, UCKL1, NCF2, SYPL1, ERRFI1, CTLA4, GLRX3, FBXW2, NPRL2, DUSP4, FBXO41, SUCLG2, AUP1, PECR, SLC35B4, PRKRA, ANXA4, EIPR1, HAUS4, FBXO42, C16orf54, GALNT4, ACOXL, GZMK, CD79B, MTMR1, MDH1, ATP5MG, EMP2, KLHL20, SPACA9, CDC20, SEC24A, PACSIN2, S1PR4, DPY30, XPNPEP1, CCDC180, SLC22A7, AOC3, DYRK1A, SATB1, SDK1, PSG1, PIP4K2B, ACAT2, TNFAIP2, IQGAP1, SFRP4, ZKSCAN5, PES1, SERINC5, MATK, ARFGEF2, CHODL, ATP5F1A, TSPAN13, NCF4, PRXL2C, NKX3-2, NUCB2, TIMM13, APOBR, SYNE2, TSLIG1, CSNK1E, KRIT1, CCDC102A, ORC5, TCF7, SUOX, MON2, TNFSF14, RIPK4, NTPCR, ZNF304, PEX5L, GPD1L, CDK2, EBP, FIBIN, WEE1, HGF, PTPN4, CGRRF1, EPS8L1, BCO1, DEFA4, CDS2, ST8SIA4, BCL11B, ZNF281, SLC30A7, NFKBIL1, AQP3, CCL24, TNK2, TBX22, HJURP, SLC9D1, DNASE1L1, KCNG1, GPSM2, SLAMF8, LUC7L, ELP4, ECSIT, LUC7L3, TBC1D5, LZTFL1, FH, DMAC1, TYK2, OTUB1, RANBP9, CRY2, NDUFA13, ZMAT2, BIRC5, FLT3LG, SUMF1, ICMT, LMO2, LARS2, AGPAT3, RNF19B, SMAD4, FCER2, EXO1, MSX1, STX3, FAR2, RCE1, ATP6V1G2, CBX6, FLNC, BZW2, PDZRN4, VPS39, IL13RA1, CSF1, MTMR7, EEF1A2, FUT9, EBNA1BP2, NFATC3, MFAP1, ABCA7, NSRP1, ZNF691, RAB11FIP2, MAEA, CXCL2, SAT1, UBLCP1, CNOT6L, DNAH2, DGCR6L, RBM7, CDC45, MSLN, SRSF10, KCNK10, SERF2, CHST12, YJU2, TOR1AIP2, HLA-DRA, ANKRD63, TFPI, ELK1, HSD17B8, MCFD2, C19orf38, PARK7, ASGR2, GEMIN4, GPKOW, TEK, ATP6V1E1, TIGAR, CBX4, TSPAN33, PCMTD1, GSTP1, WNT2, LOC647264, PCGF6, FHL1, MTHFD1L, CD40, CD38, GRPEL1, FRAT1, LAMP2, KANK2, HSCB, PDE4DIP, ITGAM, CD40LG, SAA4, PMPCA, LMNB1, SCFD2, GAS2L1, SPATA6, POFUT4, CPA2, MXRA8, CAPG, FES, RPL37, MAN2C1, RO60, CLDN10, OXSR1, ORMDL1, CYTH1, PSMG1, EVI2B, MRPL20, EXOSC10, SELENOH, SCP2, ZBTB10, COQ8B, CASP1, SEMA4D, WDR72, IGFBP5, TOPBP1, TMPRSS3, GOPC

Column: cir-22-0040_supplementary_tables_s1-s7_suppst1-7.xlsx-Supplementary_Table_S3-Unnamed_202
Caption: Click here for additional data file
Genes (390): STAT5A, CAPN2, TTC9C, RSPH4A, SURF4, MRPL35, C3orf38, ECHDC1, CPM, SNTB1, TATDN2, CNPY4, YTHDC2, LYN, CS, OTUD7B, RRP1B, BCL7B, ZNF512B, PGGT1B, PLOD3, CLVS1, PERP, SLC31A2, ANKRD33B, MAN1C1, LAMA5, PMAIP1, FFAR4, PRMT8, PRXL2C, GTF2H5, BOP1, GRAP2, PHGDH, RPGR, BIRC3, KCTD3, SEMA4A, MMP16, CAPZB, ATP5F1D, DHFR, SOCS2, BANP, GPI, LIPT2, ALG1, AZIN1, HIRIP3, PKD2, PRSS16, NR2F6, STIP1, LARP6, HOPX, AFG3L2, PTPN4, CERS2, BCKDK, MOB1B, CAPN11, FOXP4, EPHB1, SGMS1, SERPINB9, ZNF771, KLF6, NCS1, FLYWCH2, PLEKHM3, KLHL12, CASP1, NUDCD3, FBP1, LAT2, LDHB, YY1, USP15, PLD2, DNAH8, FBXO5, MCAM, PDSS2, CCDC88B, TMEM141, ABCC3, RPAP1, RAP2B, SART1, NMRK1, POLD2, STIL, FAM168A, DENND2B, C2CD3, PICALM, CIRBP, PCDHA12, CLMN, TDP1, MX1, LAMB2, MEIS1, ASF1B, SMAD3, BLVRB, PCSK5, RAD23A, VAV3, HPCA, SKAP2, PRKAG3, PCDHGA8, NAT1, PHRF1, FES, RBL1, MBP, OPRK1, ADCK1, LIMA1, EVI2A, PHC2, AUNIP, RNPC3, ADPRM, SAMHD1, PAFAH1B3, ACOX1, PDGFA, RASGRP2, GPR18, GTF2E2, UVSSA, ADD3, BCAP29, ARPC5L, RPS4X, FRYL, ANXA4, DSCAML1, GOLM1, PSAP, CD4, MTM1, VCPIP1, RABEPK, FYRD1, FGD3, MYL12B, MTA3, ST6GAL1, TEX2, ATOSA, SDHC, RERE, PPP1R12A, FIZ1, INHBB, SIRT1, POLM, GPR65, DHRS1, CNST, SBNO2, PPP3CA, ESPN, AANAT, SUPT5H, NDUFA13, THYN1, SERF1A, STAT2, PSMB9, UBA7, PLAC8, KLF12, SPAG5, SLC75A1, SIL1, ZFP36, YEATS2, HYCC1, CD59, TMEM185A, SUN1, SMARCB1, GSC2, ACSS1, SUOX, PRKCZ, STX7, PLEC, PIP5KL1, MFNG, TRIB2, AKAP10, SYS1, WDR54, SERHL2, ORMDL1, PHB1, ZBTB4, ALAS1, TRPM4, ANKRD1, PURG, DEDD2, USH2A, THAP1, TIMM17A, POLB, RPS6, ANP32A, TBC1D2B, U2AF1, MTFR1L, TET2, ASPHD1, HBEGF, RAB13, FOXD2, TUFM, DHX29, GGT1, RC3H2, RECQL5, TEP1, NT5E, ST14, TAGLN2, PPHLN1, ARL14EP, MYCBP2, IFIT1, PFAS, NCALD, NKG7, SUV39H1, NAPEPLD, HLA-E, PDIA6, DIO2, PDIA5, CREBL2, SELP, TFR2, MARCKS, LRP1, ZCCHC4, CFLAR, APBA1, P2RY13, IFI30, RPL7L1, ZBTB44, RSU1, APOBEC1, FBXO11, ANKRD10, C1orf74, AFF1, IL22, CHRNB1, AHR, PPP1R15A, CCT3, SPTAN1, RAMP1, TRAK2, SMIM29, SCCPDH, ULK2, DPH2, SLC31A1, CCNC, CCL5, MACIR, GYG1, SUCLG1, CYTH2, TSEN54, DNAJB2, ATP2A3, FOXP3, HJURP, ACSS2, SSNA1, CELA3A, ANAPC5, PHLPP1, NDUFA8, PRKCB, DCTN6, SRPK3, CST7, ABLIM2, EEA1, GOSR1, CDC42EP5, ACP3, FABP2, GEMIN5, PNLIP, RECQL4, TGDS, IFI6, SLC61A1, PRDM4, DENND5A, VAT1, IL36A, RPS6KA3, RECK, ATXN3L, CYRIB, ABCC8, SOSTDC1, IQCB1, GZMA, PCDHA10, KLHL25, DCSTAMP, HNRNPR, CTSZ, MNX1, NUBP1, SRPK1, LDAH, NCAPG, TXNIP, NCSTN, AFP, MYOZ1, HEPACAM2, RPS6KA1, CFH, MMS22L, TARBP2, GAST, ATP10B, LSM3, LSM2, TAMM41, BTG2, E2F8, KLRK1, RAB11FIP2, MAP7D1, RUBCNL, IRAG2, DYDC2, CLEC4F, EHD3, CENPH, SLC6A8, SPO11, POM121, LBH, TRAPPC14, ZNF428, GABRP, MRPL4, B4GALT1, DYNC1LI1, RAD51D, AADAC, ACTR3B, MESP2, CFDP1, USP27X, LONRF3, IVD, WDR73, NPEPPS, ZMAT3, TOR1B, EPHA8, CAMKMT, FZR1, PRAF2, NMI, TLK2, NR4A3, POLR3F, MSR1, TLK1, DAP, RAI1
